Paper: PMC9287971
Source: Rummagene, which extracts columns of genes from supplementary tables. Genes are given as human symbols even where the study used another organism, and not in the table's order.

Column: 40246_2022_395_MOESM1_ESM.docx-0-Gene
Caption: Proteins which reportedly showed an up or downregulation of the fold change cutoff (± **1**)  Additional file 1 contains IPA based integrated analysis of temporal high altitude proteomics data and overlapping canonical pathways associated with common proteins and gene selection signaures of high altitude adaptation. 1. Figure S1 to S4 reperesent the top canonical pathways associated with high altitude proteomics data in temporal human plasma, saliva and serum samples using IPA. 2. Figure S5 represents the top 15 canonical pathways associated with the overlapping protein markers and gene selection signatures for high altitude adaptation. 3. Table S2 and S3 represents the identified gene selection signatures reported to be imparting the positive selection in HA environment and protein markers differentially regulated at high altitude
Genes (154): ASF1B PRKAA2 OXR1 DST IL1A GCH1 RUNX1 ADH7 VAV3 CDH1 TGFBR3 CASR TTC24 COL11A2 EDNRA PIK3CA PKLR ELF2 FGF10 HCAR2 LAMC2 MRTFA MYB TNC CAMK2D THRB CDH13 ARNT2 TNF TMEM38B EDNRB ITGA1 ALDH3A1 COL6A1 PTEN TF VRK1 PYGM MGAM SPTA1 CTAGE1 TP73 CDC42 KCTD12 UBE2R2 MAP3K9 SLC30A9 HBG2 FLT1 IL1B GC FANCA SCUBE2 CORO1B TGFA NOS3 IGFBP1 SATB1 SLC52A3 NOTCH1 PPA2 NRP2 HMOX2 HIF1A MARCHF8 NEK7 RYR1 POLR2A COL11A1 MDM2 USP7 BHLHE41 SFTPD CTBP2 MAPKAPK2 ANKH HGF MTOR EDAR SPRY2 EGLN1 ITGA6 PTGIS SMURF2 CASP1 CBS ADRA1B CDCA7L IGFBP2 TEX36 MTHFR ANGPTL4 RBX1 LIPE CLC RPIA ANGPT1 CIC ULBP1 HBB GRB2 DUOX2 CXCL17 NOS1 EPO LEPR ESR1 ITGA2 NRP1 CYP17A1 PIK3CB IL6 VEGFA ZNF532 PIK3CG MYC EP300 HLA-DQB1 CXCR4 EGLN2 TP53 PGF DISC1 PRKAA1 EDRF1 SP100 PSMC3 KCNMA1 VEGFC CUL3 PAPOLA PPARA ACE ZNF644 PDGFB RORA MMP2 STAT5B TMEM247 LIF PFKM FOXO1 EDN1 SH2B1 LAMC1 SHISA6 EPAS1 OTX1 SGK3 CCDC141 DLG1 PRXL2A CYP2E1 VDR

Column: 40246_2022_395_MOESM1_ESM.docx-1-Protein_Name
Genes (221): MYH14 RSU1 DSC1 CRLF3 FGA ANGPTL4 GPLD1 GC GMFG INHBE YWHAQ ORM2 CORO1A DDI2 ITIH1 CDC42 KRT76 AZU1 RNH1 CLTC FBXO7 KIF26B CLTA APOC1 SPARCL1 TUBB APOA1 ITIH2 EHD1 EEF1G EIF5A2 LIPC S100A9 KRT6B PRDX1 A2M CST3 PDIA6 F13B KRT10 F11 TF ITGA2B CRHBP CTSG HSP90AB1 VIM CHGA KRTDAP NAP1L1 APEH FRMD7 ANTKMT HBB RPLP2 FCN3 NSFL1C EIF4A1 ABCB9 CAND1 AQP6 SERPIND1 TMOD3 GSTP1 RPS4X MYL12A LTA4H RNASE4 APOC2 OIT3 IGFBP2 C1S HSP90AA1 F10 PSMD1 APCS RBP4 APOH C4BPB COPS6 PROC GSN LCAT C3 PON1 RPS10 PRDX2 APOA4 ALB C4BPA CPN2 TXNL1 PDLIM1 H1-5 CLIC1 YWHAH OSTF1 FIGNL1 APOA2 PRKCSH PLTP IQGAP1 FCN2 ACTG2 IGFBP1 LRG1 SELENOP TPM1 SERPINE1 GPN1 F2 YWHAE FRK GPX3 VASP PROZ LASP1 PPL SPP2 CAVIN2 ADAMTS20 CNN2 PTPRF PSMC5 SERPINF1 HGFAC C5 HLA-A CCT2 KRT14 RGCC MAN1A1 PROS1 ARCN1 AZGP1 THBS1 ZYX ERCC5 S100A7 ANXA11 KPNB1 PON3 HSPB1 LCP1 ACTB POTEC EFHD1 CFB TAF1L USP5 PRDX6 MED30 HP ZNF573 NME1-NME2 G6PD LGALS3 PKM MMRN1 C8B MPO HPX PPP2R1A YWHAZ PF4 RAB1B APOF AHSG MYOM1 TTR LTF CCL14 HPSE CCT7 PDIA4 PPBP TUBB4B APOE CFD C9 ACTG1 A1BG F7 CCL18 TUBA4A BLK ST13 PDLIM7 MYH9 S100A8 ANG RAC2 APOM PLEK SKP1 DBNL HRG PURA GSTO1 CCT3 BIN2 PPIA SERPINA6 TAGLN2 SPARC F9 CALU CALR ITM2B SERPINA1 SERPINF2 THAP4 H1-2 BPIFB1 RCN1 CCDC146 APOA5 PRDX5 MB GAPDH KRT71
